Gene lists read by software from the paper's tables and supplementary files (Rummagene). Names were converted to human gene symbols, whatever the organism studied; row order is not kept.

Genes (5): ATP5PF, CPLX2, HBA1, HSPE1, PENK
Column: v319.xml-Table_1-Gene_name

Paper: PMC10872895
